Paper: PMC5651560
Gene lists read by software from the paper's tables and supplementary files (Rummagene). Names were converted to human gene symbols, whatever the organism studied; row order is not kept.

Column: 40575_2017_Article_52.nxml--Human
Caption: variants (mostly harmless and/or unlikely to influence protein activity) were also identified spread across 2**4**  Human lumbar spinal stenosis candidate genes and location in canine genomeCOL1A1COL1A2COL2A1COL9A1COL9A2COL9A3COL11A1COL11A2VDRMMP-3
Genes (28): ABCC9, ABHD8, ADCK1, AGR2, ASXL3, CARMIL3, CPE, DNAJA1, DOCK8, DTL, EEF1A1, KIF21B, PALLD, PTPRO, RGS9BP, RNF139, SLC7A10, SMARCAD1, SPOCK1, TATDN1, TFR2, TMEM168, TRAPPC8, TSHZ3, TTR, USP9X, ZBBX, ZFX

Column: 40575_2017_Article_52.nxml--Symbol
Genes (7): ASXL3, CARMIL3, PTPRO, RGS9BP, SCN1B, TTR, ZBBX

Column: 40575_2017_Article_52.nxml--Human_LSS_Candidate_genes
Genes (10): COL11A1, COL11A2, COL1A1, COL1A2, COL2A1, COL9A1, COL9A2, COL9A3, MMP3, VDR

Column: 40575_2017_52_MOESM3_ESM.xlsx-Sheet1-Unnamed_4
Caption: samples. After eliminating poor-quality raw exome reads, alignment with the reference canine genome (Broad CanFam**3**)  List of 82 exonic variants and the 33 genes they belong to, as identified in the manual method to match the sample genotype parameters. Also listed are the positions (chromosome number and loci) of the variants in the canine genome, the gene symbols they correspond to, and the sequence variation detected. Instances where the gene is read in reverse, parentheses were used to denote sequence of both strands (sense: within parentheses; reverse: outside parentheses). (XLSX 39 kb)
Genes (32): ABCC9, ABHD8, ADCK1, ADD2, AGR2, ASXL3, BSN, CARMIL3, CPE, DNAJA1, DOCK8, DTL, EEF1A1, FOLR2, GREB1, KIF21B, PALLD, PTPRO, RGS9BP, RNF139, SLC7A10, SMARCAD1, SPOCK1, TATDN1, TFR2, TMEM168, TRAPPC8, TSHZ3, TTR, USP9X, ZBBX, ZFX

Column: 40575_2017_52_MOESM4_ESM.xlsx-Sheet1-Unnamed_1
Caption: The sequencing runs for all 8 dogs (**4**)  List of 33 genes identified with exonic variants and their biological significance (as identified from biological databases and previously published literature). (XLSX 48 kb)
Genes (27): ABCC9, ABHD8, ADCK1, AGR2, ASXL3, CARMIL3, CPE, DNAJA1, DOCK8, DTL, KIF21B, PALLD, PTPRO, RGS9BP, RNF139, SLC7A10, SMARCAD1, SPOCK1, TATDN1, TFR2, TMEM168, TRAPPC8, TSHZ3, TTR, USP9X, ZBBX, ZFX
